Paper: PMC6193945 (part 2 of 3)
Gene lists read by software from the paper's tables and supplementary files (Rummagene). Names were converted to human gene symbols, whatever the organism studied; row order is not kept.

Column: 41388_2018_357_MOESM4_ESM.xlsx-10A-Unnamed_2
Caption: Supplementary Dataset 1
Genes (693): HUNK, TESMIN, ZNF714, KNL1, ZNF778, SLC24A5, TAF4B, HMMR, ZNF573, TRMT10A, GABRG3, NDUFA7, PKD1L1, MIA2, ZNF620, NCAPG2, PPAN, ATAD5, ENAM, ZNF716, TRPM3, IKZF3, DNAH14, TRAPPC9, MCMDC2, ZNF677, CFAP210, ZNF670, ZSCAN5A, ASB14, VKORC1, DNAAF10, NDUFA11, DTWD2, NEIL3, ZNF23, ATG10, HROB, ZNF124, GRIN3A, CENPP, CRB1, ZFP69, TDRD1, SLC6A2, CORO7, TIPIN, COL10A1, TMPPE, ZNF215, TDRD12, DTL, BFSP1, RNF32, CCSER1, CLSPN, ABCA13, ZNF98, ZNF85, BEND3, FAHD1, FAM78B, RBL1, EXO1, UBE3D, AFG2A, CEP57L1, DNAH7, BBS1, LIN28A, IBA57, CFAP298, ZNF879, ZNF610, ANKAR, DNAJC28, CCDC89, SOX3, CYB5R5, DYNLT2, SDK2, ZNF410, CBX2, CCDC144A, DNAJC5B, ZNF490, PLEKHM3, ZNF675, ZNF676, STEAP1B, GRM8, VAMP2, ACVR2B, ZNF626, PCDHA10, ADAMTS17, SKA3, NLRP7, IGF2BP1, ZNF19, ERCC6L, ZNF527, SCAI, RBM4, LSM12, ZSCAN23, AK9, ZNF324B, CENPE, ZNF717, C7orf57, ZNF264, C17orf67, MGAT4C, MEX3A, ZNF774, TRPV1, SKA1, KIF18A, ZNF280C, RAD51B, KLHL11, BEAN1, RTEL1, LRRC8D, RIIAD1, PIWIL2, TAFA3, NEXMIF, IRAK1BP1, LIN28B, PCDHGA4, NOTUM, PDE11A, SPATA31G1, ZNF257, SPRN, LRP1B, PABIR3, CNTLN, ABCA4, SIM1, FOXD1, ESR2, IL12RB2, CCDC18, PRAP1, NEDD8, KIF4A, ZNF624, LCORL, WDR89, CHURC1, LCOR, MAGEB2, HELB, KCNMB2, LIPT1, EFCAB11, F2RL2, ZNF765, DNAH2, DPPA2, PRPH2, C11orf71, SIAH1, FMN1, GPHRB, ACAD11, KIF14, CENPI, PRAME, SHOC1, POLQ, SLCO4C1, IGLL1, CCDC138, CENPK, ZNF311, SLC22A16, BTBD18, ZNF678, IER3IP1, DEPDC1, MDGA2, TRIM71, SVOPL, PGBD4, IL4I1, VRTN, TDRD5, ARHGAP11B, OAZ3, PCDHB6, PAPPA, S100A7A, ARRDC5, DNAH10, ZYG11A, DNAI4, ZNF501, ADAMTS6, ZNF557, GDF6, TBC1D7, SYCP3, WDHD1, PDP2, KCNK13, FMC1, ZNF430, SDHAF2, M1AP, PCDHGB1, DPEP3, KCNA3, TNFSF4, USP37, OTUD7A, COL20A1, AUNIP, ZNF570, FANCM, MPL, CACNA2D4, BRCA2, ZNF646, ZNF225, ZNF572, MAGEA4, PRR11, PCDHA3, MAGEA3, C12orf60, CNKSR3, ZNF268, ZNF555, NAALADL2, TATDN2, CIP2A, PRKG2, ZNF597, ZNF583, CFAP418, NHEJ1, RPP14, TTLL9, PAK6, GTSF1, METTL21A, RIBC2, BRDT, PARPBP, CENPA, ONECUT2, CMTM1, GTSE1, DCHS2, CCDC122, DNAH11, ARL17A, CFAP20DC, ZFP37, TET1, ZFP42, RAD51AP1, ATP6V0C, DDX47, C1orf94, FIRRM, DCAF4L2, CRIP1, CERS1, NUP62, LMX1B, MTNAP1, NSUN3, CKAP2L, AMER1, PCDHB3, ZBTB8A, ZNF709, ZNG1A, KICS2, RAD9B, PCDHGB2, ZNF543, RFX8, SGO2, RIMBP3, PCDHB9, MYO3B, VPS33A, STIL, CCDC152, PCDHA6, GTPBP10, ZNF391, KIAA1210, WNT7A, CEP128, TRIM16, LUZP4, ABRAXAS1, ZNF169, ZNF660, FRMPD1, PRR19, ARHGAP11A, ETFBKMT, ESCO2, SGO1, PRORP, ZNF280B, FBXO5, KRTAP5-8, TBATA, RBM7, NLGN1, C1orf226, MED26, ZNF701, ZNF425, RBM12B, ZSCAN20, HDGFL1, MAGEB1, ISY1, PRSS21, USP51, SLX4IP, SOX1, C5orf63, CHRM3, MMS22L, LRRC27, SAMD3, ZNF460, TSSK3, CXCL11, PLK4, RGPD4, ARHGEF18, ZNF776, ACSM1, C18orf54, MRPS17, TVP23C, GDF5, ZKSCAN3, ACOXL, ZNF227, BACH2, F11R, SIGLEC5, ZNF619, ANKRD36B, KIAA1549, ZNF713, CDC25C, TRIM59, MND1, TPTE, CHRNA7, CRCP, PGAM5, CDRT4, ZNF70, ADORA2A, WDR49, C9orf85, CDC25A, NRG1, NRL, LRAT, ARHGAP28, DGKH, GATC, ZNF805, RAD51, POTEM, SLIT1, ZNF560, ZNF483, E2F7, DEPDC1B, SLC16A7, PLD6, N4BP2, DNASE2B, ROPN1, ZNF718, GPR39, UBE2V1, ESPNL, ETFRF1, ZNF611, NDUFA2, ALK, ANG, ZNF395, ZNF683, DDX43, ZNF43, TICRR, GMNC, KLK15, ASB3, MBD3, KCNMB3, SPDYE3, TCEAL1, SLC24A4, SLC38A9, ZNF358, ZNF407, SPTA1, PCDHAC1, ZKSCAN2, RUMY1, ZNF286A, UMODL1, MINDY4, ITIH4, LIPT2, INSRR, EME1, GDAP2, CCDC73, CCDC170, POLR2M, GGTLC2, ZNF578, ZNF221, ZNF214, RGPD3, TRDMT1, XRCC2, SLC44A5, KDM4D, HORMAD1, L1TD1, FAM9C, SLC35D4, TIGD7, RNF169, PCDHA4, NME9, HDIP1, ZNF845, GINS4, FSIP1, ARMC3, DMC1, KIAA1328, MCM10, ZBTB20, ZNF749, ZNF546, BCKDHA, ZNF568, CLEC12B, FAM90A1, ZNF565, ZNF681, MRPL30, IGF2BP3, TMEM140, ZNF284, ZNF112, SPC25, MYO16, GP1BA, DNAH5, CD101, STXBP4, SLC45A2, ZNF81, DNAJB13, KIF15, C11orf96, TTK, SPDYE1, TKTL1, ROPN1B, C19orf25, ZNF229, ZXDA, DUSP19, ANO2, IQUB, ZNF559, PPP1R2B, FAM186B, DNAJC24, RANBP17, CCDC148, ZNF93, TEDC2, C5orf24, ART5, DNAH9, AKAP3, ELL3, LEMD1, TMED7, ALG10, B3GNT5, TIRAP, STK31, ZDHHC15, WDPCP, RBM34, BLOC1S3, SENP8, IQCH, SKIDA1, RPP38, SARS2, NCKAP5, VASH2, EDAR, ZNF790, TRIQK, PSMA2, CCDC150, RABGEF1, FATE1, ABCC11, ORC1, ACTRT3, AK7, CCDC171, SEC16B, CCDC7, SLC10A7, LRFN4, SCML2, KIF6, ZNF799, NLRP9, NEMP2, SOX6, OOEP, UQCR11, ZNF587, SNN, TNFSF11, CSMD3, ZNF492, RBMXL2, MYH15, PABPC4L, HARBI1, ITPRIPL1, RAD54L, CLNK, MFSD2B, EFCAB6, USP49, TMEM217, LHX9, CCT6B, TECTA, GSTCD, ZNF233, CHEK1, SLC35A1, KIAA0825, HMGA2, PTPRQ, SUV39H2, RAG2, MIPOL1, CTCFL, SMC1B, WNK3, ZNF607, ZNF668, POLE2, ZBTB37, ZBTB3, CEP152, SYT10, PTRH1, KIF9, ZNF564, HS6ST3, IFT70A, ZRANB3, MYO3A, KCNJ14, MTFR2, SLC4A5, FOXP3, UCN2, ZNF813, SYT14, MED12L, LRRC37A2, PABPC3, SAC3D1, ZNF230, CDCA2, ZNF223, ZNF208, DPPA4, HTR7, ZNF669, MSTN, ZNF571, C5orf34, CDKL3, FANCA, PCDH15, HSPA1L, SYCP2L, APLF, L3MBTL4, ERCC8, SLC2A14, SLC60A2, TMPRSS9, PTGR2, CILP2, TRIML2, C1QL4, FER1L6, DNAH8, ZNF696, PIK3R2, BEND4, CCDC15, C7orf25, CLUL1, RGR, ASXL3, ZNF525, CFAP263, RAG1, MAP10, KIF20B, TAF1A, AFG1L, FBXO10, ZNF485, LCA5L, PCDHB2, BIRC5, GK3, CENPO, CSMD2, NKAPD1, FOXO3B, CCL17, ZNF2, ZNF763, ALG10B, BPIFA1, PAPPA2, RAPGEF6, SYN3, NEK2, ZNF367, IGFLR1, TRPM1, TRAPPC5, BRIP1, RNF183, ATP6V1E2, DPH6, PCDHB13, ZNF782, ZNF469, IL7, GINS1, ASPM, ZNF548, PCDHGA1, ZNG1F, DCX, USH2A, CHRNB4, NACA2, CDKN3, PCDHA1, CHRNA5, CENPL, KIF24, KCNH5, RAD54B, DIAPH3, MTCL3

Column: 41388_2018_357_MOESM4_ESM.xlsx-10B-Supplementary_data_10B_List_of_1019_CT-genes_identified_by_Wang_et_al_2016_with_alternative_names_for_finding_overlap_with_similar_studies
Caption: Supplementary Dataset 1
Genes (985): CFAP141, PFN4, ACTL9, CENPU, CT47A1, PRND, DRICH1, PRDM9, TEX12, ELSPBP1, SPAM1, VCX, ZNF683, DDX43, OR8B2, SSX3, MAGEA12, TTLL9, DRC7, SLC52A3, ZFAND4, LEMD1, KCNU1, MROH2B, PXT1, ZIM3, LRGUK, GPX5, ACP4, SACK1F, PCDHA9, CLDND2, OAZ3, DYNLRB2, CDC25A, PHF7, OXCT2, IGF2BP1, AKAP4, ODF2, DEPDC1, GAGE12J, PLAC1, GKAP1, TMEM217, CDCA2, PRDM13, ELOA2, CCDC83, SPMAP2, SPA17, MOV10L1, POTEM, RNASE11, SLFNL1, NR6A1, LIAT1, CCDC42, SSX1, TEX13B, KLHL35, IL13RA2, GSG1, ENTHD1, GTSF1L, DLGAP5, ATP1A4, TRIML2, FSCN3, PPEF1, SPANXA2, FAM9B, DNAH8, ADAM18, TERB2, CMTM1, CCIN, FRMPD1, RAD21L1, DMRTB1, ZC3H11D, LRRC52, C16orf86, FBXL13, SMCP, FOXN4, MORC1, ODF4, FOXR2, ERICH6, CBLL2, ZCWPW1, C4orf17, MAEL, XAGE5, RNF133, SYCE3, CDY2B, PRSS37, OR4N4, CIB4, UBQLNL, KIF15, CAPN11, FEZF1, CT47A6, TEX47, IRGC, SYCP2, DYNLT2, TMPRSS12, FAM229B, PTTG1, ADCY10, FNDC11, TCP11, KNL1, FANK1, RPGRIP1, SGO1, BCL2L14, SPATA22, PDZD9, C7orf33, FMR1NB, WDR64, EPPIN, OR8A1, TEX14, STK31, MEIOC, DDX20, LIN28A, RIBC2, GARIN5B, CRISP1, OR13C3, GOLGA6D, CCDC158, BTG4, SPATA4, TRIML1, IL31, DDX25, EXD1, KCNV2, RNF113B, DTL, RBM46, C1orf141, RPL39L, TRIM60, CMTM2, OBP2B, TMPRSS7, PSORS1C1, AIPL1, NUTM1, SIRPD, AK8, GALNTL5, DEUP1, TTC29, ARMC12, CCDC70, MAGEA11, CCER1, AKR1E2, DUSP21, ADAD2, BANF2, SSX5, RFESD, SPATA46, FHAD1, SPATA9, CBLN1, CLSPN, LRTM3, NKAPL, PLSCR2, M1AP, SLC9B1, PROCA1, SLC22A16, ITPRIPL1, MYCBPAP, ORC6, PAGE5, NANOS2, PKMYT1, ADAM2, TFDP3, AGBL5, STPG4, ZPBP, TTC21A, MAGEA6, ASF1B, SPAG6, C11orf42, ADAM29, BPIFA2, USP26, MCMDC2, WFDC6, ACSM4, CHCT1, CCDC34, GUCY2F, SMIM21, TRIM43, PIWIL1, RBMY1B, PLK4, RBMY1J, EFCAB3, EFCAB5, NBPF4, C20orf141, SOFU1, RHOXF1, FAM9C, PPM1J, NLRP5, PAPOLB, EZHIP, KRT26, CDCA5, TTLL13, SPATA33, CCDC62, AXDND1, FLACC1, GAGE2A, HSF5, LYZL4, FATE1, CIMIP2A, TIMD4, IL21, TTK, KIF18A, GK2, FSHR, TRIM49, LELP1, GOLGA6C, MAGEA1, CGB2, TSKS, KLHL10, C16orf96, EPHA8, MEIG1, CBY2, IL13, HJURP, ACTL8, KRT25, MAGEB18, KRT28, ZC2HC1C, DCAF8L1, PRR23C, FAM194C, FSIP1, CST9L, IQCJ, NLRP7, CDKN3, NOBOX, RAD9B, TTLL10, COX8C, FBXO24, PRAMEF14, TSGA10, CIMIP6, LCA5L, TPPP2, SAXO1, RBMY1A1, SSX7, CT47B1, COX7B2, BOLL, IL5, TNP1, ACRV1, TROAP, TEX44, STAG3, CCDC150, HENMT1, PGK2, SGO2, PJVK, SPDYE4, FAM221B, ZNF705D, CPXCR1, ARHGAP28, IZUMO4, DNAI7, SHCBP1L, OOSP2, PKDREJ, SLC6A16, CSN2, SYCP1, PRKACG, HEATR4, MAGEA8, ADGB, MFSD6L, FBXO47, MAGEC2, TSBP1, FOXR1, BRIP1, BEND2, CDC45, FAM181A, DCST1, ADAM20, CCDC136, STARD6, SPATA17, VCX3B, ZNF479, FAM81B, CNTD1, CCDC169, H2BW1, EID3, SYNGR4, SPDYA, PSMA8, IQCF1, RAB41, PRAMEF12, SYCE2, EDDM3A, TEX19, UBE2U, CD200R1L, SPMIP5, PLK1, TGIF2LY, MAGEB6, CFAP96, TEX36, PKD2L2, H3-4, TTC16, AURKA, FAM133A, DYRK3, GRID2, EPHA6, CCDC110, TDRD5, GNAT3, SPMIP7, GBX1, C22orf42, CIMAP1A, CATSPERG, KIF24, CFAP210, ADAM30, PAGE2, OR3A2, FAM186A, CHODL, TMCO5A, YPEL1, CFAP92, CT83, CT47A2, SPACA5, PCP2, ASB17, SPATA31F1, KDM4D, DNAJB8, TCL1B, TDRD6, ZSCAN5B, TUBA3D, TUBA3E, TXNDC2, RNF148, ZDHHC19, C9orf153, LRRIQ4, ATP8B3, WFDC11, TSPAN16, SLC9C2, CNBD2, CFAP300, CCDC157, CCDC54, VRTN, CTCFL, PRR19, FNDC8, VCX3A, PRR23B, AKAP14, BUB1B, TDRD12, SLC6A2, AUNIP, SOHLH2, LRRC74A, CSAG1, DRC2, DKKL1, PLCZ1, CATSPER1, GARIN1B, CCDC63, COX6B2, CXorf58, ZNF560, STPG3, PCSK4, QRICH2, DNAAF8, TACC3, TTLL6, ADAM7, CDKL4, PATE3, LALBA, MTFR2, DEFB119, SYCE1L, XKR3, MORN3, OR56A3, SPACA3, SOHLH1, POTED, TBATA, NEK2, KIF4B, NUP210L, TSSK6, HIPK4, IQCF3, CTAG1B, OR11A1, GLIPR1L2, PRDM14, DRC5, DNAJC5B, PIH1D2, GIP, C4orf51, SAXO4, POTEH, ACR, PRR22, ZNF705A, RTP2, NEUROG2, SPACA4, NME8, PABPC3, DPPA4, OTOA, C10orf62, PANX3, GAGE12D, C10orf120, ANKRD45, CCDC27, LRRIQ3, RPA4, ZSWIM2, OR2C3, FIMP1, KCTD19, DDX4, TGM7, CNBD1, CFAP100, LRRIQ1, BRDT, L1TD1, TEX26, CSH2, LGALS13, TOMM20L, SPMIP9, HORMAD2, PAGE2B, PAGE1, GDPD4, DNALI1, GRK4, GARIN5A, C5orf58, KIF2C, TAF7L, DBF4, C20orf173, C5orf52, TMEM202, CCDC38, NMBR, GOLGA6B, SPATA3, SPATA24, MEX3B, WDR93, TKTL1, SMC1B, HMGB4, EQTN, CCDC166, HERC5, H2AP, MYO3A, SEPTIN4, ZNRF4, C16orf90, ARGFX, ACTL7B, BPY2, TCP10L, SUN3, FAM187B, PNLDC1, ABHD1, OR6F1, ASB9, ZMYND10, NEK10, TMCO2, SPATC1, GJA8, UBL4B, CBX2, AKAP3, PRDM7, MBD3L1, PRSS54, TBC1D26, TGIF2LX, ACTL7A, ZNF165, TEX38, TEX55, FBXW10, WFDC3, TSPY4, TEKT5, RSPH6A, SLC9C1, NLRP8, GABRR1, C1orf146, C6orf52, C2orf78, NAA11, SPATS1, ROPN1, LRRC18, SPPL2C, TSSK1B, MYBL2, FAM170B, POU5F2, RFPL4B, RNASE13, IZUMO2, SPATA45, DEFB123, IGF2BP3, CKS2, PENK, C12orf42, GGN, TPRX1, YBX2, SPATA31E1, USP50, CLEC4C, TMEM95, POU4F1, MTNR1B, CXorf66, CRISP2, TULP2, KLF17, FAM217A, ZMYND15, DAZL, ZIC5, ZNF541, MYO1H, PIWIL2, EFCAB6, RBMY1F, RAD51AP2, MND1, LYZL2, TSACC, BTBD18, HHIPL2, LRRC71, SPATA31A6, LYLDT1, DMBX1, NT5C1B, TTC23L, REDIC1, FBXO43, CFAP43, RNF17, LUZP4, SRSF12, TRIM42, DCAF12L1, PASD1, PRPS1L1, PRAMEF6, ODAD2, TP53TG3B, FBXO39, DNAAF6, IQUB, CIMAP1D, ZNF679, ANKRD7, PIAS2, XKR9, HSPA4L, PAOX, ZPBP2, RGS22, PPP1R36, PLAAT1, CLEC12B, DMC1, HROB, DNAJC5G, GAPDHS, SPATA31H1, INCA1, FANCD2OS, CCDC185, PBK, GDF9, OLAH, TTLL2, NLRP11, DIAPH3, TESMIN, INSL6, PRSS58, EGR4, DMRT1, KIAA1210, DRC10, PRAMEF2, SIGLECL1, ALLC, C12orf60, SDK2, PLAC8L1, NKX2-8, HORMAD1, DCAF4L1, GTSF1, FTMT, CT47A9, CSTL1, ABCC12, ZC2HC1B, C11orf65, ASZ1, CIMAP1C, MAGEA3, FKBP6, ETV2, SPANXN5, ADIG, OPN5, ACSBG2, GARIN1A, SPMIP4, ROPN1B, CABLES2, SPANXN3, REC114, ZAR1L, LIPJ, RAD51, ACTRT2, TEX30, MAGEB1, TBL2, CETN1, CFAP57, KRT33A, TEX101, SPMIP10, PRSS38, BRME1, CABS1, SYCE1, OR4N2, HBZ, H1-8, SH2D7, CLPB, TEKT4, MSH4, PHOSPHO1, LRRC27, SLC30A3, FBXO15, MAJIN, WDR62, RIBC1, C3orf22, TDRD10, HEMGN, PRAME, C10orf53, NUF2, TPTE2, RSPH10B2, TSPY2, PPP1R42, MROH8, LOXHD1, PFN3, PRSS55, CAGE1, TPD52L3, SLC1A6, CATSPER3, SLCO6A1, PRR30, C5orf47, TDRD1, ZMYND12, FSCB, SOX30, GINS1, GLIPR1L1, CCT8L2, WDR88, SLC36A3, XAGE3, MAGEB16, FAM186B, HSFY2, C1orf94, RBMXL2, GPX6, CDCA8, LY6K, SHOC1, RNF32, FAM170A, HSF2BP, DPPA2, NPAP1, LDHC, OOEP, RPL10L, SAG, C10orf67, TUBA3C, MMP20, EME1, PATE2, FABP12, CCDC15, PNMA5, RBMY1E, SPACA1, BHLHE23, SPATA31G1, SCAND3, MAGEA4, SSX2IP, DYDC1, RTL9, OR2H1, GARIN2, CRACD, C22orf23, VCX2, WBP2NL, TEX15, TMEM232, FAM228A, MAGEA2B, CENPH, POTEC, RHOXF2B, H1-7, MAGEA10, OR4M1, AURKC, TSPY3, SPAG11A, MAGEB10, DMP1, UTF1, SSX2, SPATA12, FOXB1, RGSL1, ANKRD55, LYZL1, TRIM36, CRYBA4, CATSPERT, MAGEC1, TENT5D, ESX1, GAGE1, TEKT3, DDX53, C1orf56, KASH5, SAGE1, ROPN1L, USP29, TSPY1, LDHAL6A, TOP2A, MAGEB2, OTP, CSN3, TPX2, BUB1, NBPF6, FTHL17, NOXRED1, WDR87, MAGEA9B, SPATA32, TMEM31, CCNB2, CT47A10, SAXO5, BSX, IZUMO1, TKTL2, HTR7, ADAMTS20, MLF1, DPPA5, CFAP58, STKLD1, ZNF716, UBE2S, NOX5, MEIOB, OPRM1, ARMC3, GOLGA8G, CATSPERE, DEFB126, CAPZA3, SPEM2, LDHAL6B, SPATA16, DAW1, TEX35, PPP3R2, PRR27, TEX11, DMRTC2, PDHA2, PIWIL3, SAMD15, HMMR, SYCP3, PRSS21, GPR55, MS4A6E, C9orf43, KRT72, OR1C1, CRYGC, BEAN1, LIN28B, PRM2, MAGEB3, DPPA3, SPINK2, LRRC73, SLC22A14, SPANXC, CFAP53, TMEM89, DCAF4L2, CFAP299, ZFP42, GUCA1A, INSL3, TEX29, TSPYL6, LRWD1, KRT33B, DNAAF1, OIP5, CABYR, RBM44, AHRR, BEND4, MOS, ACRBP, CNGA2, TMEM270, HDGFL1, NLRP4, UBQLN3, MNS1, HES3, ARRDC5, DDIAS, CSNK1A1L, CT55, GAB4, DEFB125, BARHL2, MS4A14, CCDC116, SPACA9, DPEP3, CCDC89, IHO1, CCT6B, H1-6, TRIP13, SLC25A2, AQP5, LHX8, AANAT, CPA5, CIMIP2C, TRIM17, ARL13A, CCNA1, POM121L2, PDCL2, FAM47C, CDC25C, CIB3, HSD17B3, CFAP107, MAK, KPNA2, GNAT1, GARIN4, NCAPH, ADAD1, SPACDR, ZBTB32, SLC26A8, TLCD3B, C9orf57, TRIM71, ADAM32, MBD3L5, FAM9A, POU4F2, SPZ1, GOLGA6A, OR7E24, PRAMEF1, SPATA19

Column: 41388_2018_357_MOESM4_ESM.xlsx-10B-Unnamed_2
Caption: Supplementary Dataset 1
Genes (64): NUPR2, MEIOB, SIGLECL1, MCMDC2, TBATA, PRR30, CCDC185, CFAP53, CFAP43, ACTRT3, DAW1, ERICH6, DRC7, TEX36, CFAP58, CENPU, TEX35, SPATA32, SPMIP10, TSACC, NUTM1, FAM221B, CFAP210, MROH8, CFAP57, SPMIP9, M1AP, MTFR2, DDIAS, SCAND3, CT55, SPATA45, DRICH1, NPAP1, SPATA31A6, FANCD2OS, CFAP100, SMIM21, OOSP2, EQTN, FAM228A, TEX38, CT83, AUNIP, SGO2, DNAAF6, NME8, CCER1, EPPIN, MROH2B, AZIN2, SPATA31E1, STKLD1, TTLL13, SAXO1, MEIOC, SPATA33, REC114, CNBD2, FAM229B, H2AP, PRR27, LRRC74A, SGO1

Column: 41388_2018_357_MOESM4_ESM.xlsx-10B-Unnamed_3
Caption: Supplementary Dataset 1
Genes (992): GAGE1, NOBOX, SPATA4, TEX101, KRT33B, CCDC27, BTBD18, SOX30, ASF1B, ANKRD55, RNASE13, SPATA31G1, CCDC15, TTC29, SPATA33, FLACC1, GJA8, SAMD15, CIMAP1D, AKAP3, FOXB1, MEIG1, VCX2, ASB17, AK8, VCX, TSPYL6, NEK10, AKAP4, SAXO4, MBD3L1, ALLC, MAGEA4, DDX25, DDX20, GARIN2, TMPRSS12, DUSP21, UBQLN3, IHO1, ZNRF4, OR7E24, ITPRIPL1, OR6F1, SPANXA2, HMGB4, MAGEB16, LUZP4, DRICH1, TKTL2, MAGEB10, ZNF705A, MARCHF10, MORC1, MAGEC1, OR1C1, MAGEA2B, TDRD12, BOLL, ADCY10, SPMIP9, CFAP299, CCDC169, DEFB126, ETV2, FBXW10, HENMT1, LY6K, FATE1, SPANXN3, NOXRED1, OR8B2, TEX29, PAGE2B, ACSM4, DPPA5, FAM47C, H2AP, BUB1B, ASZ1, ADIG, OIP5, GAGE2A, IQCJ, NLRP5, TSGA10, HROB, OBP2B, SPAM1, CFAP100, NUTM1, TRIML1, MAGEB3, PRAMEF14, RNF133, MOV10L1, DPPA3, REC114, TP53TG3B, EPHA6, C9orf153, RNF32, SAGE1, SEPTIN12, CABS1, GUCY2F, SYCP2, OR2C3, SYCP1, ASB9, SLC36A3, SMCP, PRAMEF6, CATSPERT, ACSBG2, OR13C3, NLRP7, TEKT5, POU4F1, ZCWPW1, PAOX, CT47A2, MEIOB, TCP10L, ELOA2, POTEM, ZDHHC19, FRMPD1, MAJIN, SCAND3, COX8C, DEUP1, FAM9C, OLAH, PRR30, CBX2, CCDC136, SSX7, RGS22, ESX1, ANKRD45, CFAP57, PLAC1, CSTL1, SPATA24, STAG3, SHCBP1L, CMTM1, FAM133A, TSBP1, LYZL1, IL13, ARRDC5, TDRD5, OR3A2, SIGLECL1, VCX3B, CDC25C, ZFAND4, UBE2U, STARD6, SPEM2, ATP8B3, FABP12, PRR22, TCP11, FNDC11, SPATA9, CTAG1B, IL5, CFAP43, DRC2, MAGEA6, KIF24, KDM4D, BRDT, CFAP300, CCNB2, CCDC116, TBL2, RPL39L, TUBA3E, CT55, INSL6, INSL3, LRRC52, PRR27, WDR64, TMEM31, VCX3A, ADAM29, UBL4B, PSMA8, FAM170A, DNAAF8, MTNR1B, LIAT1, TSSK1B, IL31, CHODL, CNGA2, CT47A1, ACRV1, CFAP107, C1orf94, XKR9, WDR93, H2BW1, C1orf146, TACC3, GOLGA8G, ACP4, DEFB119, TTK, CIMAP1A, DNAAF6, PLCZ1, SLC1A6, ZMYND10, LRRIQ4, CATSPERE, EFCAB3, PATE2, C2orf78, ARGFX, TSPY3, PIH1D2, C12orf42, DBF4, PDHA2, MAEL, PRAMEF12, ELSPBP1, TMEM270, TTC16, ADAM7, TOMM20L, ZSWIM2, PIWIL1, RBMY1E, LGALS13, BEND2, SLC22A16, RFPL4B, SACK1F, RNF113B, EPHA8, CABYR, OR56A3, SIRPD, SEPTIN14, RAD51, C6orf52, NBPF4, TSPY4, ADAM20, ODAD2, ACTRT3, FIMP1, SSX3, RHOXF1, CDKN3, TEX55, CDC25A, CCNA1, RNF17, HJURP, TMCO2, GUCA1A, ARMC12, LDHAL6A, LCA5L, FBXO39, PRSS58, PCSK4, KCNV2, FANCD2OS, ADAD1, CSN3, MEIOC, FSCB, HSPA4L, H1-6, TAF7L, RAD9B, PDCL2, DMRT1, SLC30A3, MAGEA8, SYCE2, POTEC, PANX3, FAM181A, STPG4, RHOXF2B, BANF2, CBLN1, PRM2, SPACA5, ADAD2, OTOA, CTCFL, RTP2, GLIPR1L2, ARL13A, ACR, GKAP1, C10orf62, DNAI7, KNL1, PAPOLB, SGO2, HORMAD2, AANAT, TEX35, XKR3, XAGE5, ZIC5, CCT8L2, GRID2, ERICH6, SYCP3, CXorf66, MOS, LRGUK, PRDM13, PROCA1, PFN4, ZPBP2, DYDC1, MAGEA11, LDHC, LRRC27, CDCA5, ACTL9, MAGEB1, EFCAB5, SOHLH2, LYZL2, NLRP4, OXCT2, ZNF165, PNMA5, PLAAT1, SSX2IP, ODF2, MYCBPAP, ADAM30, CDC45, KIF18A, PRR23B, LRRC71, C1orf56, TGIF2LX, FHAD1, COX6B2, C3orf22, ADGB, SLC22A14, DNAJC5G, SPMIP7, GABRR1, SPATA19, SMC1B, IL13RA2, ZNF560, CDCA2, CAPN11, OOEP, TPX2, TOP2A, SPATA46, NLRP8, SPACA3, CCDC38, DPPA2, DCAF8L1, MBD3L5, CCDC166, PCP2, CBY2, RBMY1J, NUP210L, SGO1, CT47A10, SSX5, TMEM89, FKBP6, FEZF1, IL21, CD200R1L, GAPDHS, SMIM21, CCER1, EDDM3A, TTLL2, IZUMO1, L1TD1, AURKA, PTTG1, SPATA31E1, PBK, CATSPERG, KCTD19, SPATA3, FBXO15, MND1, C16orf86, ZNF479, TEX12, NLRP11, TPPP2, FAM221B, RIBC2, MFSD6L, CBLL2, FOXN4, TSPAN16, NKX2-8, PLK1, PRSS37, SPANXC, STPG3, RBM44, ACTL7A, CRACD, CSH2, EQTN, TEX26, WBP2NL, TEX14, CFAP141, MROH8, PLAC8L1, IZUMO2, FAM9A, ADAM2, GPX5, BUB1, SPATA32, FBXO43, IGF2BP3, CSN2, PHF7, CCDC158, ZIM3, SLC9C2, CCDC89, SHOC1, ZMYND12, TFDP3, DNAAF1, ACTRT2, RNASE11, RNF148, SPMIP4, NT5C1B, LIN28A, GSG1, TEKT3, SRSF12, CMTM2, GARIN5B, SPACDR, GALNTL5, GGN, IRGC, C12orf60, DRC7, SPATC1, TUBA3C, TTC21A, FSCN3, TMPRSS7, CLDND2, LRWD1, KRT25, KLF17, CDKL4, SLC6A16, C11orf42, ZNF716, SPA17, RSPH6A, GRK4, ARMC3, SPMAP2, SPATS1, SAXO1, TSPY1, PPEF1, SPATA17, PABPC3, LRRC73, FMR1NB, TDRD6, WFDC3, DMRTB1, CFAP58, TRIM36, MAGEA1, TEX38, MROH2B, WFDC11, TGIF2LY, ZSCAN5B, C11orf65, FBXL13, C9orf43, SPMIP10, GARIN1A, UTF1, PLSCR2, GNAT3, TSPY2, DKKL1, FOXR2, CFAP210, AXDND1, KRT26, USP50, SPATA31F1, TRIM43, CAGE1, EZHIP, TMEM232, ADAMTS20, LDHAL6B, HSF5, MLF1, C20orf173, C4orf51, LRRIQ3, CLPB, DAZL, SEPTIN4, DYRK3, SPINK2, C10orf120, CFAP96, TXNDC2, H1-7, PPP3R2, CLEC4C, LRRIQ1, RPA4, SYCE1, DNALI1, TEX11, LRTM3, CCDC157, TEX19, SPATA22, INCA1, AKAP14, DCST1, AIPL1, ZNF683, SPANXN5, ABCC12, NPAP1, SOHLH1, GBX1, TRIM42, SAXO5, CPA5, CIMAP1C, CRISP2, CCDC54, GK2, PNLDC1, MAGEB18, TEX47, ZC3H11D, TRIM17, TMEM95, ACRBP, HEMGN, BPIFA2, M1AP, KIAA1210, PENK, KRT72, ENTHD1, NUPR2, GOLGA6C, AUNIP, DNAJB8, SLC9C1, MAGEA12, SPAG11A, MMP20, PRDM14, ROPN1, NME8, BARHL2, CIMIP2A, LYLDT1, ZC2HC1C, MNS1, PKD2L2, PRPS1L1, BEND4, CAPZA3, NAA11, BRME1, TTLL10, POU4F2, PRSS54, CPXCR1, TPD52L3, LEMD1, KRT33A, CENPH, CCDC110, CETN1, DRC5, SLC9B1, CT47A6, TNP1, DEPDC1, DMC1, RPL10L, FAM187B, CRISP1, SPATA12, LIN28B, SLFNL1, NANOS2, CT47B1, LALBA, BHLHE23, TRIM60, TKTL1, DMP1, GAGE12D, SPATA31H1, OR2H1, GARIN4, C1orf141, SPAG6, CSAG1, AHRR, KASH5, SPATA16, TTC23L, SYNGR4, MORN3, CNBD2, DLGAP5, RTL9, EGR4, NBPF6, TMEM202, SYCE1L, CATSPER1, RAB41, PRKACG, OR4N2, MYO3A, CFAP92, RGSL1, MAGEA9B, CKS2, CXorf58, KPNA2, OPN5, BRIP1, ZNF541, CFAP53, BCL2L14, CIB3, UBQLNL, PPM1J, YPEL1, C7orf33, EFCAB6, NUF2, SPZ1, DEFB123, ARHGAP28, KLHL10, DYNLT2, KIF15, RPGRIP1, FAM9B, GDF9, COX7B2, QRICH2, IQUB, TDRD10, STKLD1, DDX43, DNAJC5B, TTLL13, PPP1R36, TEX13B, MAK, TERB2, GNAT1, HERC5, FAM217A, ACTL8, DCAF4L1, MAGEA10, NEUROG2, FBXO24, GTSF1L, DCAF4L2, BSX, CLSPN, TLCD3B, ZFP42, ZC2HC1B, ORC6, PFN3, MYO1H, PAGE1, PRAMEF1, GPR55, IZUMO4, CCDC62, LRRC74A, LIPJ, ODF4, CT47A9, ZAR1L, DAW1, CENPU, WDR87, VRTN, OR4M1, FAM228A, AQP5, TSSK6, RBMY1F, UBE2S, ZNF705D, OR11A1, GPX6, AGBL5, OR4N4, PRR19, MAGEB2, WDR62, IQCF3, RSPH10B2, TSKS, ABHD1, TTLL9, USP26, LYZL4, GTSF1, C10orf67, TPRX1, DPPA4, FAM186A, DRC10, C5orf58, SYCE3, CIB4, PRSS21, TEX44, GAGE12J, OAZ3, ZMYND15, PKDREJ, ANKRD7, CCDC150, CABLES2, TGM7, HORMAD1, TUBA3D, TBC1D26, PRND, FANK1, PLK4, HMMR, MSH4, MEX3B, SPATA45, HES3, HSF2BP, C22orf23, POTEH, C5orf52, SAG, PIAS2, CRYGC, WDR88, OPRM1, POU5F2, STK31, RBM46, AURKC, GAB4, BPY2, POTED, PRSS55, DPEP3, LOXHD1, HHIPL2, FAM229B, TRIP13, HSD17B3, PSORS1C1, XAGE3, GARIN1B, OOSP2, SLC26A8, PIWIL3, LELP1, IQCF1, BEAN1, KIF2C, CRYBA4, FBXO47, TEKT4, POM121L2, FAM186B, TSACC, CIMIP6, RFESD, PJVK, SPATA31A6, NOX5, EPPIN, FTHL17, MYBL2, TROAP, ATP1A4, RBMY1B, C16orf96, RBMXL2, ROPN1B, CCDC70, ROPN1L, RAD21L1, DMBX1, SPMIP5, AKR1E2, GIP, PCDHA9, TRIML2, HBZ, PXT1, NR6A1, TIMD4, CDY2B, SPDYA, MARCHF11, EXD1, TTLL6, PRDM7, TRIM49, CLEC12B, NMBR, ZPBP, CNTD1, H1-8, RBMY1A1, CATSPER3, SPDYE4, EID3, TMCO5A, PKMYT1, ZBTB32, SSX1, PHOSPHO1, C9orf57, MAGEA3, DEFB125, MAGEC2, PRDM9, CCT6B, SDK2, C10orf53, DNAH8, PASD1, FSHR, YBX2, KRT28, TEX15, C16orf90, PIWIL2, USP29, PDZD9, TENT5D, SUN3, GARIN5A, TESMIN, C22orf42, C4orf17, PRAME, CDCA8, FSIP1, ACTL7B, PGK2, DCAF12L1, CGB2, DDX4, GLIPR1L1, IGF2BP1, CIMIP2C, PPP1R42, FNDC8, OTP, SPACA1, KCNU1, SOFU1, NEK2, ADAM32, GDPD4, CCDC34, H3-4, ADAM18, PRAMEF2, FAM81B, EME1, REDIC1, HSFY2, MS4A14, TDRD1, DDIAS, FAM194C, HEATR4, SPPL2C, KLHL35, MAGEB6, PRSS38, GINS1, C20orf141, MS4A6E, KIF4B, CCDC185, TEX36, WFDC6, DYNLRB2, TEX30, TULP2, FTMT, NCAPH, NKAPL, FOXR1, CCDC83, LHX8, CCIN, PATE3, PAGE2, PAGE5, HTR7, AZIN2, TMEM217, ZNF679, DTL, BTG4, SSX2, TBATA, FAM170B, SPACA9, C5orf47, CHCT1, GOLGA6A, MTFR2, TPTE2, TCL1B, SH2D7, TRIM71, DMRTC2, DIAPH3, HDGFL1, CSNK1A1L, CCDC42, CST9L, MCMDC2, CNBD1, SLC6A2, OR8A1, PRR23C, DDX53, SPACA4, SLC52A3, RIBC1, CT83, GOLGA6D, GOLGA6B, HIPK4, LRRC18, SLC25A2, CCDC63, RAD51AP2, SLCO6A1

Column: 41388_2018_357_MOESM4_ESM.xlsx-10C-Supplementary_data_10C_List_of_255_CT-genes_from_the_CT-database_with_alternative_names_for_finding_overlap_with_similar_studies
Caption: Supplementary Dataset 1
Genes (121): NOL4, TEX15, NR6A1, SPAG8, ARMC3, TPTE, CAGE1, SPATA19, LUZP4, ELOVL4, CIMAP1A, TFDP3, SPAG4, PASD1, SAGE1, SPEF2, FMR1NB, SPACA3, DDX43, TPPP2, ZNF165, CSAG1, PRSS55, OIP5, CCDC110, ACRBP, DPPA2, SYCE1, RGS22, IHO1, PLAC1, PBK, GPAT2, MAGEC1, BAGE, FBXO39, AKAP4, SPAG17, TULP2, TSGA10, CT55, SPA17, CTNNA2, PRSS50, TEX101, LYPD6B, COX6B2, HORMAD1, CPXCR1, CCDC33, CTAGE1, ADAM29, DCAF12, ODF1, ARX, DDX53, LY6K, OTOA, FATE1, DMRT1, TMEM108, ADAM2, TENT5D, DNAJB8, SPAG1, TTK, TDRD1, LIPI, TSSK6, SPO11, SPAG9, DKKL1, HSPB9, PRAME, CEP290, CCDC62, AKAP3, CT45A1, CABYR, ACTL8, TAF7L, MAEL, HEMGN, ODF2, CNOT9, CBLL2, MORC1, TMPRSS12, TSPY1, ROPN1, ANKRD45, FAM133A, GPATCH2, CTCFL, EPPIN, CALR3, KDM5B, MAGEC2, NXF2, PAGE5, RBM46, ODF4, CEP55, PTPN20, BRDT, CCDC83, NLRP4, SYCP1, KIF2C, SEMG1, KIF20B, PRSS54, IGSF11, FTHL17, LEMD1, ATAD2, SLCO6A1, SPAG6, LDHC, SPMAP2, TEX14

Column: 41388_2018_357_MOESM4_ESM.xlsx-10C-Unnamed_1
Caption: Supplementary Dataset 1
Genes (228): GAGE4, PAGE3, SPAG8, ZNF165, LEMD1, IL13RA2, FATE1, ACTL8, PRSS55, SYCE1, DPPA2, TDRD6, CT47A10, CT47A2, CCDC33, CAGE1, ATAD2, CRISP2, BRDT, ODF2, ADAM2, MAGEC2, MAGEA2, GAGE12E, SSX5, POTEA, CT45A5, KNL1, OTOA, TSSK6, ARX, ANKRD45, MAGEA6, CT47A3, DKKL1, SSX4B, DNAJB8, FBXO39, ELOVL4, BAGE5, GAGE12C, GAGE12I, PAGE2B, GAGE12F, PTPN20, TPPP2, NLRP4, CEP290, FTHL17, TEX14, SPAG4, SPAG9, SPMAP2, ROPN1, GAGE7, CEP55, CTAG2, MIA2, SPANXA1, GAGE6, MAGEA10, MAGEB5, MAGEB3, NXF2B, SSX4, CT47A8, NOL4, SPAG1, COX6B2, CT45A1, SPEF2, FAM133A, PAGE2, CCDC110, SPANXN4, BLTP2, GAGE12J, XAGE1B, NR6A1, CALR3, DCAF12, MAGEA9, CCDC83, BAGE3, GAGE12D, POTED, IHO1, PRM1, POTEB, MAGEA12, GPATCH2, SYCP1, KDM5B, CT47B1, ACRBP, TEX15, LDHC, TSGA10, CT47A11, HORMAD2, TEX101, IGSF11, XAGE5, SEMG1, TSPY2, CIMAP1A, SPANXC, TDRD1, SPAG6, CTCFL, TMEM108, PAGE1, MAGEB4, GAGE13, CCDC62, SPANXB1, POTEH, MAGEA2B, MORC1, TMEFF1, SLCO6A1, PLAC1, BAGE, MAGEA11, MAGEA4, KIF2C, PAGE4, TENT5D, PIWIL2, CT47A5, SSX2, SPO11, TULP2, AKAP4, ODF1, CT45A2, GPAT2, CPXCR1, MAGEC1, SAGE1, CTNNA2, HSPB9, CT55, FMR1NB, TAF7L, SPANXN2, CT47A1, HORMAD1, POTEE, CT45A6, GAGE2A, TMPRSS12, PBK, PASD1, TEKT5, SPANXN3, GAGE8, TFDP3, CNOT9, PRSS54, DMRT1, CT47A6, CTAG1B, CABYR, ODF4, SPANXN5, AKAP3, CT45A3, PRM2, POTEG, MAGEB1, NXF2, REC114, XAGE2, SPA17, XAGE3, DDX43, RGS22, TMEFF2, SSX1, PRAME, CT47A7, MAGEB6, KIF20B, SSX3, CTAG1A, CTAGE1, CSAG2, NUF2, MAGEA8, TTK, SSX7, GAGE12B, ARMC3, OIP5, GAGE5, SPANXN1, SPAG17, SPACA3, SPANXD, MAGEA1, BAGE4, PAGE5, RNF17, LIPI, CT47A4, GAGE12G, TSPY3, CBLL2, PRSS50, SPATA19, MAGEC3, RBM46, DDX53, MAGEB2, SPANXA2, CSAG1, EPPIN, GAGE1, POTEC, ADAM29, LY6K, TPTE, MAEL, CT47A9, MAGEA3, LUZP4, GAGE12H

Column: 41388_2018_357_MOESM4_ESM.xlsx-10C-Unnamed_3
Caption: Supplementary Dataset 1
Genes (176): MAGEA1, LIPI, KDM5B, ATAD2, MAGEA3, MAGEA6, MAGEC3, PIWIL1, NXF2, POTEG, MAGEB1, CEP290, POTEH, HORMAD2, MAGEB6, LUZP4, TMPRSS12, BAGE, RHOXF2, ODF4, SYCP1, SEMG1, PRM1, PAGE3, CT47A3, PRM2, BAGE4, MAGEC1, ADAM2, SSX2B, MAGEA8, TULP2, CT47A7, CABYR, PAGE2, BAGE5, CT47A2, CPXCR1, MAGEA11, POTEA, TAF7L, SPANXN1, SPAG8, POTEC, SPANXN2, TTK, CT47B1, DKKL1, CT47A8, SLCO6A1, AKAP4, ARMC3, KIF2C, SPO11, CT45A1, TEX101, ROPN1, CT47A10, SSX1, CTAG2, TPTE, PASD1, TDRD1, CTAGE1, HEMGN, SPANXN4, SPANXN3, CCNA1, CSAG1, CT47A4, CCDC83, FMR1NB, CT45A2, POTED, MAGEB4, MAGEA12, OIP5, TEX15, MAGEB2, SPANXN5, SPAG1, CBLL2, ACTL8, KNL1, NUF2, CT47A1, SSX3, CT83, SYCE1, BRDT, PAGE1, DCAF12, PLAC1, XAGE2, PAGE2B, DPPA2, SPMAP2, TPPP2, SPACA3, CT45A6, MAGEA10, POTEB, GAGE6, ACRBP, CT45A3, IGF2BP3, RGS22, IHO1, OTOA, CT45A5, PAGE5, SPAG17, DNAJB8, SPATA19, DDX43, SPANXD, LY6K, CAGE1, CCDC33, MORC1, CTCFL, REC114, FBXO39, PRAME, CT55, MAGEA4, RBM46, ADAM29, GAGE1, CT47A5, MAGEC2, SPANXB1, ODF1, HSPB9, CT47A9, SPA17, CIMAP1A, PBK, DMRT1, PRSS55, EPPIN, CT47A11, FATE1, COX6B2, FTHL17, DDX53, MAGEB5, LOC100533997, GOLGA6L2, PRSS50, XAGE5, TEKT5, PRSS54, CRISP2, BAGE3, NR6A1, MAEL, MAGEB3, HORMAD1, SPAG9, TFDP3, TDRD6, CT47A6, GAGE5, XAGE3, CCDC110, SPAG6, LDHC, POTEE, LEMD1, SAGE1, AKAP3, PAGE4, CALR3, XAGE1B, ZNF165

Column: 41388_2018_357_MOESM4_ESM.xlsx-10C-Unnamed_5
Caption: Supplementary Dataset 1
Genes (239): CRISP2, PAGE3, GAGE12I, PRM2, SPEF2, SPAG17, CT47A8, CPXCR1, LY6K, HORMAD2, CT47A1, AKAP4, MAGEB2, CT83, MAGEA6, BLTP2, MAGEA10, CT47A3, XAGE2, CT47A9, GAGE5, IGF2BP3, PRM1, GAGE12G, LIPI, SEMG1, COX6B2, PAGE5, SSX2, POTEG, CTAG2, SAGE1, MAGEA2B, TEX101, NR6A1, PRAME, SSX3, CEP290, MAGEA1, POTEB, CCDC33, OIP5, GPAT2, ARMC3, ROPN1, SPANXC, ADAM2, SPANXN5, CABYR, PRSS54, BAGE3, DCAF12, SPANXA2, FATE1, TDRD6, ACTL8, CSAG2, CBLL2, POTED, PLAC1, LDHC, DPPA2, TMEFF1, TSSK6, SPANXD, KIF20B, CSAG1, AKAP3, GOLGA6L2, MAGEC2, TSPY2, RBM46, FTHL17, PASD1, CT45A5, SPAG9, FBXO39, TMEM108, SSX4B, DMRT1, CALR3, XAGE1B, POTEA, GAGE1, IHO1, PRSS55, TAF7L, GAGE6, TFDP3, CTAGE1, MAGEA12, BAGE5, SLCO6A1, BRDT, SPANXN1, LYPD6B, ATAD2, DDX53, GAGE12E, SYCE1, MAGEA9, CT47A4, MAEL, PAGE4, CTAG1B, TPTE, BAGE, CT55, SSX5, HEMGN, RHOXF2, GAGE2A, CNOT9, SPACA3, SPMAP2, SPAG6, CT47A11, SSX7, CT47A10, CCDC110, ODF2, GPATCH2, GAGE7, NLRP4, SPANXN4, IGSF11, MAGEB1, TDRD1, CT47B1, SPANXN2, MAGEA11, CCDC62, ODF1, MAGEA8, TSPY3, CT45A1, SPO11, CTAG1A, PIWIL1, TTK, TENT5D, TEKT5, GAGE8, CT47A6, PAGE1, HSPB9, XAGE5, SPAG4, NUF2, KIF2C, CT45A6, ARX, TEX15, LEMD1, EPPIN, GAGE12D, ACRBP, SPA17, RNF17, CEP55, ELOVL4, PBK, POTEE, ANKRD45, SPANXB1, IL13RA2, NOL4, ODF4, CTCFL, GAGE13, CCDC83, LUZP4, ZNF165, DDX43, TSPY1, BAGE4, CAGE1, MAGEC3, MAGEA2, CT45A2, SSX2B, CCNA1, SPAG1, CTNNA2, MAGEC1, SPAG8, TSGA10, SSX1, RGS22, PRSS50, PTPN20, TULP2, PAGE2, SPATA19, POTEC, CT47A2, PAGE2B, KDM5B, TPPP2, GAGE4, FAM133A, TMPRSS12, XAGE3, MAGEA4, SYCP1, KNL1, GAGE12C, CT47A5, MIA2, SPANXN3, SSX4, MAGEB6, NXF2B, TEX14, ADAM29, MAGEA3, FMR1NB, CT47A7, GAGE12F, POTEH, DNAJB8, PIWIL2, MAGEA9B, MORC1, GAGE12H, OTOA, REC114, CIMAP1A, MAGEB5, DKKL1, TMEFF2, MAGEB3, SPANXA1, GAGE12B, HORMAD1, MAGEB4, CT45A3, NXF2, GAGE12J
